Paper: PMC12054230
Source: Rummagene, which extracts columns of genes from supplementary tables. Genes are given as human symbols even where the study used another organism, and not in the table's order.

Column: 13059_2025_3581_MOESM4_ESM.docx-0-Gene; 13059_2025_3581_MOESM8_ESM.docx-1-Gene
Genes (22): AGA, AICDA, BCS1L, CHCHD10, CLN8, CRADD, CUBN, FSHR, GLDC, GSN, HADHA, HYLS1, KERA, OAT, PCK1, POLG, PPT1, RS1, SLC17A5, TK2, TWNK, ZNHIT3

Column: 13059_2025_3581_MOESM7_ESM.csv--Protein
Genes (13): ALPK1, CARD14, CDC42, CEBPE, IFIH1, MEFV, NLRC4, NLRP1, NOD2, PLCG2, PSTPIP1, RIPK1, STING1
